Paper: PMC8080849
Gene lists read by software from the paper's tables and supplementary files (Rummagene). Names were converted to human gene symbols, whatever the organism studied; row order is not kept.

Column: 41419_2021_3680_MOESM3_ESM.docx-1-GeneSymbol
Caption: (both in cells and their exosomes) were identified via hierarchical clustering (Fig. 1A, Table **S2**)  Supplementary information
Genes (36): KIF5B, SLC38A9, ZNF608, ITGA5, THUMPD2, KLHL27, ZNF512, RELB, OCIAD1, CHD8, CSE1L, ANXA1, EPS15, IMP4, CNKSR3, PSMA1, SMC6, TPR, RC3H1, BIRC2, RPA2, SUPT5H, MTMR3, CCNB3, PPP6R3, MAP3K13, ARID1A, ZNF829, ZBTB3, ZMYND8, USP9X, MAPK14, SNX25, WDFY3, GNB1, UROD
